Paper: PMC5927624
Source: Rummagene, which extracts columns of genes from supplementary tables. Genes are given as human symbols even where the study used another organism, and not in the table's order.

Column: v1.xml-Table_1-GeneSymbol
Genes (7): ABHD6, ABHD4, ABHD12, ABHD3, ACOT7, MFSD2A, DDHD2
